Paper: PMC7690647
Source: Rummagene, which extracts columns of genes from supplementary tables. Genes are given as human symbols even where the study used another organism, and not in the table's order.

Column: NIHMS1647024-supplement-Supplementary_Table_5.xls-SupTable_CopyNumber-Unnamed_8
Caption: copy number profiles, grouped by consensus class, to identify class-specific copy number aberrations (CNAs; **Supplementary Table 5**)
Genes (61): NUP107 TM2D2 NUDC MTRES1 SOX4 ALG12 TIMP4 KIN NUCLEOLIN NDUFS2 MRPS17 BIRC2 PPIE OR56B1 TOMM70 PLAT LYZ TFAP4 FNDC3A ASH2L TSEN2 ANKMY2 ENY2 COPS8 DCTD MRPL44 NECTIN1 USP7 E2F3 ELAC2 URI1 PTGR3 TAF3 RAF1 ZRANB2 PPARG SIRPB1 SPCS3 ATXN10 LPAR6 PPP2R2D TMEM129 CYRIB PDE4D UTP15 CNN2 YWHAZ CTTN RAB21 SNCA FHIT ARHGEF10 CDKN2A TARS2 TRIP12 NDUFAF2 PTEN SPOPL POFUT1 ERICH1 LSM14A
